Paper: PMC5485970
Source: Rummagene, which extracts columns of genes from supplementary tables. Genes are given as human symbols even where the study used another organism, and not in the table's order.

Column: ijms-18-01146.nxml--Biomarker
Caption: However, several studies have identified potentially useful epigenetic biomarkers in PCa (**Table 1**)  Overview of prostate cancer epigenetic biomarkersIGF2RSSF1AGSTP1AOX1RARBEZH2SET9, SMYD3, JHDM2A, JMJD2C, LSD1HATHDAC1, HDAC2SIRT1miR-18amiRNA-129APC, CRIP3, GSTP1, HOXD8
Genes (7): AOX1 EZH2 GSTP1 IGF2 RARB SIRT1 TMPRSS11D
